Paper: PMC9582330
Gene lists read by software from the paper's tables and supplementary files (Rummagene). Names were converted to human gene symbols, whatever the organism studied; row order is not kept.

Column: fnmol-15-979061.nxml--Gene_candidate_MIM
Genes (5): ELAPOR1, GSTM5, LRIF1, VAV3, WDR47
